Paper: PMC11898759
Source: Rummagene, which extracts columns of genes from supplementary tables. Genes are given as human symbols even where the study used another organism, and not in the table's order.

Column: mbio.02646-24-s0003.pdf-4-AAAS
Genes (38): NUP205, NUP50, KPNA5, NUP35, IPO11, NUP88, IPO4, NUP43, NUP153, KPNA1, NDC1, NUP188, KPNA6, NUP133, NUP98, IPO13, NUP54, NUP210, CPSF6, NUP85, IPO5, NUP160, NUP37, NUP155, IPO9, NUP62, NUP107, AHCTF1, KPNA4, KPNA2, IPO7, NUP93, KPNA3, KPNB1, GLE1, NUP58, NUP214, IPO8

Column: mbio.02646-24-s0003.pdf-5-GAPDH
Genes (8): NUP62, MX2, NUP133, NUP153, RANBP2, NUP88, AHCTF1, NUP155
